Paper: PMC12570527
Gene lists read by software from the paper's tables and supplementary files (Rummagene). Names were converted to human gene symbols, whatever the organism studied; row order is not kept.

Column: 40246_2025_834_MOESM1_ESM.docx-0-Gene
Genes (13): PNPLA3, MBOAT7, TM6SF2, ADH1B, FTO, ABCB4, GCKR, KLB, SUGP1, PPARG, HSD17B13, LYPLAL1, NCAN

Column: 40246_2025_834_MOESM1_ESM.docx-1-Gene; 40246_2025_834_MOESM1_ESM.docx-2-Gene
Genes (11): ADH1B, KLB, HSD17B13, MBOAT7, NCAN, PPARG, GCKR, TM6SF2, SUGP1, LYPLAL1, FTO
